Paper: PMC4352454
Gene lists read by software from the paper's tables and supplementary files (Rummagene). Names were converted to human gene symbols, whatever the organism studied; row order is not kept.

Column: JIR2015-538171.pdf-11-GRO-α
Genes (7): CCL2, IL10, IL6, IL17A, IL7, IL5, IL2
